Paper: PMC11576406 (part 2 of 2)
Gene lists read by software from the paper's tables and supplementary files (Rummagene). Names were converted to human gene symbols, whatever the organism studied; row order is not kept.

Column: mmc11.xls-Sheet0-Unnamed_5
Genes (723): AAK1 ABHD3 ABL2 ABT1 ACSL3 ACTB ADAP1 ADIPOR2 ADM2 AFDN AGO2 AGO3 AGTPBP1 AHCTF1 AHR AKAP12 AKAP9 AKIRIN2 AKNA ANK2 ANKHD1-EIF4EBP3 ANKRD12 ANKRD39 ANO4 ANP32A ANXA2 AP1S1 AP4M1 ARC AREG ARF3 ARFGEF1 ARHGAP21 ARHGAP5 ARHGEF10 ARID4B ARL13B ARSI ASAP1 ATAD2 ATAD3A ATF2 ATL2 ATP13A3 ATP2A2 ATP5MJ ATP6V1F ATXN2L AVL9 AXL AZI2 AZIN1 B3GALNT2 B4GAT1 BACH1 BAZ1A BCL6 BCL7C BDP1 BHLHE40 BLOC1S1 BLTP3B BMP2K BRD1 BRD4 BRMS1 BRPF1 BTAF1 C14orf119 C19orf53 C2orf68 C8orf82 CALHM5 CALM3 CAPG CAPN1 CASP8AP2 CAT CBL CCDC186 CCDC93 CCNG2 CCNP CD2AP CDC42 CDC42EP3 CDCA5 CDIPT CDK15 CDK5R1 CDK6 CDK9 CDPF1 CDR2 CDV3 CENPE CENPK CEP120 CEP135 CEP170 CEP57 CEP85L CEP95 CERS1 CERS6 CHCHD1 CHD9 CKS1B CLGN CLK1 CNN3 CNNM4 CNST COA4 COG3 COG8 COL1A1 COL1A2 COL4A5 COL4A6 COL5A2 COMMD9 COPS6 CORO1B COX6B2 COX7B CPEB2 CPEB4 CREB5 CREBBP CRELD2 CRY1 CSNK1G1 CSPG5 CSPP1 CSRNP2 CSTF2 CSTF2T CTDSPL2 CTHRC1 CTSB CTSC CXCL2 CXCL3 CXCL8 CYP1A1 DAG1 DCAKD DCP2 DCTN3 DDAH1 DDX21 DENND2B DENND4A DGKH DHCR24 DKK1 DLG1 DLG4 DLX2 DMPK DNAJA1 DNAJB1 DNAJB9 DNAJC1 DNAJC10 DNER DNTTIP1 DOT1L DPP3 DPYSL2 DSP DUSP1 DUSP18 DUSP23 DYNLL1 DYRK1A EDEM3 EDNRA EFNB2 EHBP1 EIF1 EIF2S3 EIF3A EIF4A2 EMP1 EPAS1 EPC1 EPHA4 EREG ERF ERG28 ERO1B ERRFI1 ETS1 ETS2 EVA1A EXOSC7 EXTL3 F8A1 FAM107B FAM222B FAM3C FAM76B FANCA FAR2 FBXO30 FBXO32 FBXO34 FEM1C FER FGF18 FGF2 FKBP5 FLCN FNDC3A FNIP1 FOXJ3 FRMD3 FRMD6 FUBP3 GADD45B GCH1 GCLC GCLM GDF6 GEMIN8 GK5 GLB1 GLCCI1 GM2A GMCL1 GMPR2 GNL3 GNPNAT1 GOLGA4 GOLGA6L9 GPCPD1 GPM6B GPR137 GPX1 GRB10 GSTK1 HACE1 HAS2 HAX1 HBEGF HDAC4 HES1 HGF HIC1 HID1 HIF3A HINT1 HIPK3 HIVEP2 HK2 HMBOX1 HMGB2 HMGB3 HMOX1 HNRNPDL HOMER1 HOXB4 HS6ST3 HSD11B1 HSP90AA1 HSP90B1 HSPA13 HSPB1 HSPD1 HSPH1 HTATIP2 HYOU1 ID1 ID2 ID4 IER5 IFIT1 IFIT5 IFNGR1 IFRD1 IGF2BP3 IKBKG IL6 ING1 INO80B INO80D IRS2 ITGB3 ITGB8 JMJD1C JUNB KANK2 KAT6A KAT6B KBTBD2 KDM3A KDSR KHSRP KLF11 KLF4 KLF5 KLHL15 KLHL24 KLHL29 KLHL5 KMT2E KNOP1 KTN1 LAMTOR4 LAYN LBH LCOR LDB1 LIMD2 LIN54 LMAN1 LPP LRIF1 LRIG1 LRIG2 LRIG3 LRRC17 LRRC56 LSM3 LSM4 LSM7 LYSMD3 MAFB MAFF MAFG MAFK MAGT1 MALT1 MANBA MAP1LC3B MAP2 MAP3K5 MAP3K8 MARCHF2 MARCKSL1 MBD2 MBNL1 MBNL2 MEA1 MED1 MED13L MEF2A MEF2D MEIS1 MEX3C MGLL MIB1 MINDY2 MIS12 MOGS MOSMO MRNIP MRPL15 MRPL16 MRPL2 MRPL27 MRPL43 MRPL44 MRPL51 MRPS21 MRPS28 MTDH MTHFD2 MTSS1 MTSS2 MTX1 MXD1 MXD4 MXRA7 MYADM MYCBP MYCBP2 MYL9 MYLIP MYLK N4BP2 NAA16 NAMPT NAT14 NBEAL1 NCOA6 NCOA7 NDRG3 NDUFA11 NDUFA2 NDUFB10 NDUFB2 NDUFS7 NEDD4 NEFM NEMP1 NET1 NFKB1 NFKB2 NFKBIA NFKBIZ NID2 NIF3L1 NIPA1 NIPBL NME4 NR1D2 NR2C2 NR3C1 NR4A2 NREP NRP2 NSL1 NT5C3A NUP58 NUS1 NUTF2 NXN NYNRIN OGFRL1 ORC6 OSBPL8 OSGIN2 OSMR OTUD1 PALM2AKAP2 PANK3 PAPSS2 PARS2 PBX1 PCF11 PCGF5 PCM1 PDK1 PDLIM7 PELI1 PER2 PFDN1 PFKFB3 PGAP4 PHF10 PIGA PIK3C2A PIM3 PITPNB PKD1 PLD6 PLEKHO1 PLEKHO2 PLPP1 PMAIP1 PMP22 PNP PNRC1 POLA2 POLR2J POLR3GL POM121C POU2F1 POU2F2 PPAT PPIL4 PPM1D PPP1R13B PPP1R15B PPP3R1 PPP4R2 PPP4R3B PRDM1 PRPS1 PRTG PSMD10 PTGS2 PTMS PTPN13 PTPRK PUM2 PYROXD1 QKI QNG1 QSER1 RAB11B RAB11FIP1 RAB33A RAB3GAP2 RAB5A RAB6B RABGGTB RALA RASSF8 RB1 RB1CC1 RBM33 RBM8A RBMX RBX1 RC3H2 RDH10 REL REV3L REXO1 RFLNB RGPD6 RHOB RHOQ RHPN2 RICTOR RIMS2 RIOK3 RIPK2 RNF24 RNF7 ROCK1 RORA RPGR RPL35 RPS26 RPUSD3 RRAGC RRAS RSL24D1 RSRP1 RTKN RTL8B RUNX1 RUVBL2 RYBP S100A6 SACK1G SAT1 SCAF4 SCD SCG2 SCHIP1 SDCBP SDHC SEC24D SEC63 SELENOI SEMA6D SERPINB7 SERPINB8 SERPINE2 SFPQ SFRP1 SGIP1 SGK1 SH2B3 SH3BGRL3 SH3D19 SHANK2 SHISA5 SKIL SLC10A7 SLC17A9 SLC19A2 SLC25A1 SLC25A25 SLC25A36 SLC2A12 SLC2A3 SLC30A1 SLC38A1 SLC38A2 SLC4A4 SLC5A3 SLC6A15 SLK SMARCA5 SMC3 SMC4 SMCHD1 SMCR8 SMO SMOX SMUG1 SMURF2 SNRNP25 SNRNP40 SNX16 SNX5 SNX9 SOD1 SOX12 SPARC SPATC1L SPATS2 SPIRE1 SPOCK1 SREK1 SRI SRSF11 SRSF3 SSNA1 SSTR1 ST3GAL1 ST6GALNAC3 ST7L STAG1 STAG2 STC1 STC2 STK39 STPG1 STX3 STXBP5 SUOX SWAP70 SYNE1 SYT1 SYVN1 TAB2 TAF4B TAF5 TAGLN2 TAOK1 TAOK3 TARBP2 TBC1D15 TCEAL7 TCEAL8 TCIM TCP11L2 TCTA TDRKH TENT4A TENT4B TET3 TFRC THBD THYN1 TIMM17B TM2D2 TMA7 TMED5 TMEM129 TMEM132B TMEM177 TMEM217 TMEM98 TMSB4X TNFAIP3 TNFRSF1A TNKS2 TOB1 TOB2 TOMM6 TPPP TRIM21 TRIM32 TRIM33 TRPM7 TSC22D2 TSC22D3 TSLIG1 TSLP TSPYL1 TTC4 TTI2 TTLL7 TUBB6 TUT4 TVP23B UBC UBR5 UCK2 UFM1 ULBP1 UQCR10 URI1 USF1 USF3 USO1 USP1 USP25 USP32 USP38 USP49 USP53 VEGFA VPS25 VWA8 WASL WBP1L WDR26 WHAMM WNT5B XIAP XPOT YIPF6 YOD1 YPEL2 YTHDF3 YY1 ZBTB16 ZBTB20 ZBTB21 ZBTB43 ZC3H11A ZCCHC7 ZDBF2 ZFAND3 ZFAND5 ZFP91 ZFY ZMYND8 ZNF143 ZNF148 ZNF287 ZNF292 ZNF316 ZNF362 ZNF367 ZNF432 ZNF451 ZNF639 ZNF644 ZNF655 ZNF667 ZNF800 ZNF804A

Column: mmc11.xls-Sheet0-Unnamed_6
Genes (716): AAK1 ABHD3 ABL2 ABT1 ACSL3 ACTB ADAP1 ADIPOR2 ADM2 AFDN AGO2 AGO3 AGTPBP1 AHCTF1 AHR AKAP12 AKAP9 AKIRIN2 AKNA ANK2 ANKRD12 ANKRD39 ANO4 ANP32A ANXA2 AP1S1 AP4M1 ARC AREG ARF3 ARFGEF1 ARHGAP21 ARHGAP5 ARHGEF10 ARID4B ARL13B ARSI ASAP1 ATAD2 ATAD3A ATF2 ATL2 ATP13A3 ATP2A2 ATP5MJ ATP6V1F ATXN2L AVL9 AXL AZI2 AZIN1 B3GALNT2 B4GAT1 BACH1 BAZ1A BCL6 BCL7C BDP1 BHLHE40 BLOC1S1 BLTP3B BMP2K BRD1 BRD4 BRMS1 BRPF1 BTAF1 C14orf119 C19orf53 C2orf68 C8orf82 CALHM5 CAPG CAPN1 CASP8AP2 CAT CBL CCDC186 CCDC93 CCNG2 CCNP CD2AP CDC42 CDC42EP3 CDCA5 CDIPT CDK15 CDK5R1 CDK6 CDK9 CDPF1 CDR2 CDV3 CENPE CENPK CEP120 CEP135 CEP170 CEP57 CEP85L CEP95 CERS1 CERS6 CHCHD1 CHD9 CKS1B CLGN CLK1 CNN3 CNNM4 CNST COA4 COG3 COG8 COL1A1 COL1A2 COL4A5 COL4A6 COL5A2 COMMD9 COPS6 CORO1B COX6B2 COX7B CPEB2 CPEB4 CREB5 CREBBP CRELD2 CRY1 CSNK1G1 CSPG5 CSPP1 CSRNP2 CSTF2 CSTF2T CTDSPL2 CTHRC1 CTSB CTSC CXCL2 CXCL3 CXCL8 CYP1A1 DAG1 DCAKD DCP2 DCTN3 DDAH1 DDX21 DENND2B DENND4A DGKH DHCR24 DKK1 DLG1 DLG4 DLX2 DMPK DNAJA1 DNAJB1 DNAJB9 DNAJC1 DNAJC10 DNER DNTTIP1 DOT1L DPP3 DPYSL2 DSP DUSP1 DUSP18 DUSP23 DYNLL1 DYRK1A EDEM3 EDNRA EFNB2 EHBP1 EIF1 EIF2S3 EIF3A EIF4A2 EMP1 EPAS1 EPC1 EPHA4 EREG ERF ERG28 ERO1B ERRFI1 ETS1 ETS2 EVA1A EXOSC7 EXTL3 FAM107B FAM222B FAM3C FAM76B FANCA FAR2 FBXO30 FBXO32 FBXO34 FEM1C FER FGF18 FGF2 FKBP5 FLCN FNDC3A FNIP1 FOXJ3 FRMD3 FRMD6 FUBP3 GADD45B GCH1 GCLC GCLM GDF6 GEMIN8 GK5 GLB1 GLCCI1 GM2A GMCL1 GMPR2 GNL3 GNPNAT1 GOLGA4 GPCPD1 GPM6B GPR137 GPX1 GRB10 GSTK1 HACE1 HAS2 HAX1 HBEGF HDAC4 HES1 HGF HIC1 HID1 HIF3A HINT1 HIPK3 HIVEP2 HK2 HMBOX1 HMGB2 HMGB3 HMOX1 HNRNPDL HOMER1 HOXB4 HS6ST3 HSD11B1 HSP90AA1 HSP90B1 HSPA13 HSPB1 HSPD1 HSPH1 HTATIP2 HYOU1 ID1 ID2 ID4 IER5 IFIT1 IFIT5 IFNGR1 IFRD1 IGF2BP3 IKBKG IL6 ING1 INO80B INO80D IRS2 ITGB3 ITGB8 JMJD1C JUNB KANK2 KAT6A KAT6B KBTBD2 KDM3A KDSR KHSRP KLF11 KLF4 KLF5 KLHL15 KLHL24 KLHL29 KLHL5 KMT2E KNOP1 KTN1 LAMTOR4 LAYN LBH LCOR LDB1 LIMD2 LIN54 LMAN1 LPP LRIF1 LRIG1 LRIG2 LRIG3 LRRC17 LRRC56 LSM3 LSM4 LSM7 LYSMD3 MAFB MAFF MAFG MAFK MAGT1 MALT1 MANBA MAP1LC3B MAP2 MAP3K5 MAP3K8 MARCHF2 MARCKSL1 MBD2 MBNL1 MBNL2 MEA1 MED1 MED13L MEF2A MEF2D MEIS1 MEX3C MGLL MIB1 MINDY2 MIS12 MOGS MOSMO MRNIP MRPL15 MRPL16 MRPL2 MRPL27 MRPL43 MRPL44 MRPL51 MRPS21 MRPS28 MTDH MTHFD2 MTSS1 MTSS2 MTX1 MXD1 MXD4 MXRA7 MYADM MYCBP MYCBP2 MYL9 MYLIP MYLK N4BP2 NAA16 NAMPT NAT14 NBEAL1 NCOA6 NCOA7 NDRG3 NDUFA11 NDUFA2 NDUFB10 NDUFB2 NDUFS7 NEDD4 NEFM NEMP1 NET1 NFKB1 NFKB2 NFKBIA NFKBIZ NID2 NIF3L1 NIPA1 NIPBL NME4 NR1D2 NR2C2 NR3C1 NR4A2 NREP NRP2 NSL1 NT5C3A NUP58 NUS1 NUTF2 NXN NYNRIN OGFRL1 ORC6 OSBPL8 OSGIN2 OSMR OTUD1 PALM2AKAP2 PANK3 PAPSS2 PARS2 PBX1 PCF11 PCGF5 PCM1 PDK1 PDLIM7 PELI1 PER2 PFDN1 PFKFB3 PGAP4 PHF10 PIGA PIK3C2A PIM3 PITPNB PKD1 PLD6 PLEKHO1 PLEKHO2 PLPP1 PMAIP1 PMP22 PNP PNRC1 POLA2 POLR2J POLR3GL POU2F1 POU2F2 PPAT PPIL4 PPM1D PPP1R13B PPP1R15B PPP3R1 PPP4R2 PPP4R3B PRDM1 PRPS1 PRTG PSMD10 PTGS2 PTMS PTPN13 PTPRK PUM2 PYROXD1 QKI QNG1 QSER1 RAB11B RAB11FIP1 RAB33A RAB3GAP2 RAB5A RAB6B RABGGTB RALA RASSF8 RB1 RB1CC1 RBM33 RBM8A RBMX RBX1 RC3H2 RDH10 REL REV3L REXO1 RFLNB RHOB RHOQ RHPN2 RICTOR RIMS2 RIOK3 RIPK2 RNF24 RNF7 ROCK1 RORA RPGR RPL35 RPS26 RPUSD3 RRAGC RRAS RSL24D1 RSRP1 RTKN RTL8B RUNX1 RUVBL2 RYBP S100A6 SACK1G SAT1 SCAF4 SCD SCG2 SCHIP1 SDCBP SDHC SEC24D SEC63 SELENOI SEMA6D SERPINB7 SERPINB8 SERPINE2 SFPQ SFRP1 SGIP1 SGK1 SH2B3 SH3BGRL3 SH3D19 SHANK2 SHISA5 SKIL SLC10A7 SLC17A9 SLC19A2 SLC25A1 SLC25A25 SLC25A36 SLC2A12 SLC2A3 SLC30A1 SLC38A1 SLC38A2 SLC4A4 SLC5A3 SLC6A15 SLK SMARCA5 SMC3 SMC4 SMCHD1 SMCR8 SMO SMOX SMUG1 SMURF2 SNRNP25 SNRNP40 SNX16 SNX5 SNX9 SOD1 SOX12 SPARC SPATC1L SPATS2 SPIRE1 SPOCK1 SREK1 SRI SRSF11 SRSF3 SSNA1 SSTR1 ST3GAL1 ST6GALNAC3 ST7L STAG1 STAG2 STC1 STC2 STK39 STPG1 STX3 STXBP5 SUOX SWAP70 SYNE1 SYT1 SYVN1 TAB2 TAF4B TAF5 TAGLN2 TAOK1 TAOK3 TARBP2 TBC1D15 TCEAL7 TCEAL8 TCIM TCP11L2 TCTA TDRKH TENT4A TENT4B TET3 TFRC THBD THYN1 TIMM17B TM2D2 TMA7 TMED5 TMEM129 TMEM132B TMEM177 TMEM217 TMEM98 TNFAIP3 TNFRSF1A TNKS2 TOB1 TOB2 TOMM6 TPPP TRIM21 TRIM32 TRIM33 TRPM7 TSC22D2 TSC22D3 TSLIG1 TSLP TSPYL1 TTC4 TTI2 TTLL7 TUBB6 TUT4 TVP23B UBC UBR5 UCK2 UFM1 ULBP1 UQCR10 URI1 USF1 USF3 USO1 USP1 USP25 USP32 USP38 USP49 USP53 VEGFA VPS25 VWA8 WASL WBP1L WDR26 WHAMM WNT5B XIAP XPOT YIPF6 YOD1 YPEL2 YTHDF3 YY1 ZBTB16 ZBTB20 ZBTB21 ZBTB43 ZC3H11A ZCCHC7 ZDBF2 ZFAND3 ZFAND5 ZFP91 ZFY ZMYND8 ZNF143 ZNF148 ZNF287 ZNF292 ZNF316 ZNF362 ZNF367 ZNF432 ZNF451 ZNF639 ZNF644 ZNF655 ZNF667 ZNF800 ZNF804A

Column: mmc12.xlsx-Sheet4-Name
Genes (145): ABCC5 ACP5 ACSL4 ADAMTS1 ADAMTS18 ADGRA2 ALKBH7 AMPD3 AOX1 APLN ARC ARHGEF17 ARHGEF5 ARID2 ARL10 ARVCF ASS1 ATP2B1 ATP5MC3 AZIN1 BCL9 BEND7 BLTP3B BMF BMX C2CD2 CCDC88A CDC25B CDH11 CHD1 CNTNAP3B CPE CPEB4 CRYAB CTDSPL CTNNB1 DEPP1 DGLUCY DNAJA2 DPP4 ECM1 EFNB2 EPB41L1 ESD F2RL3 FABP5 FAM124B FARSB FBLN5 FST GBP2 GIMAP1 GIMAP6 GIMAP7 GIMAP8 GPNMB GPR137B HMGA2 HOXB8 HPRT1 HSPA1A HSPA1B HSPA1L HSPA4L HSPA6 HSPD1 HSPE1 HSPH1 HTRA3 ID2 IER5L IGF2R IGFBP3 INTS2 ITGA11 JAM2 KCTD12 KDM6A KLHDC8B LYN MAOA MAP4K3 MAPKAPK5 MEGF6 MGP MID1 MT-ND6 MTF2 MTUS1 MYH10 MYL9 MYLK MYZAP MZF1 N4BP3 NCOA2 NEO1 NID1 NLK NOP58 NPR1 P4HA1 PAICS PALLD PGK1 PGPEP1 PHGDH PLA2G4A PLA2G4C PREX2 PRUNE2 PSMB8 PUM3 R3HDM1 RAPH1 ROCK2 RPS10-NUDT3 SEMA3A SEMA6D SLC1A1 SLC25A4 SLC6A9 SMO SNPH SORBS1 SRSF7 TACSTD2 TBC1D8 TENT4B TMEM140 TNFRSF14 TNFSF18 TNS1 TOB1 TOP2A TP53I11 TSC22D2 TUBB2A TXNIP UBQLN2 UCP2 VWF WSCD1 ZNF438 ZNF703

Column: mmc12.xlsx-Sheet2-Unnamed_5
Genes (145): ABCA1 ABCC5 ACP5 ACSL4 ADAMTS1 ADAMTS18 ADGRA2 AMPD3 AOX1 APLN ARC ARHGEF17 ARHGEF5 ARID2 ARL10 ARVCF ASS1 ATP2B1 ATP5MC3 AZIN1 BCL9 BEND7 BLTP3B BMF BMX C2CD2 CCDC88A CDC25B CDH11 CHD1 CNTNAP3B CPE CPEB4 CRYAB CTDSPL CTNNB1 DEPP1 DGLUCY DNAJA2 DNAJA4 DPP4 ECM1 EFNB2 EPB41L1 ESD F2RL3 FABP5 FAM124B FARSB FBLN5 FST GBP2 GIMAP1 GIMAP6 GIMAP7 GIMAP8 GPNMB GPR137B HMGA2 HOXB8 HPRT1 HSPA1A HSPA1L HSPA4L HSPA6 HSPD1 HSPE1 HSPH1 HTRA3 ID1 ID2 IER5L IGF2R IGFBP3 INTS2 IQSEC2 ITGA11 JAM2 KCTD12 KDM6A KLHDC8B LYN MAOA MAP4K3 MAPKAPK5 MEGF6 MGP MID1 MTF2 MTUS1 MYH10 MYL9 MYLK MYZAP MZF1 N4BP3 NCOA2 NEO1 NID1 NLK NOP58 NPR1 P4HA1 PAICS PALLD PGK1 PGPEP1 PHGDH PLA2G4A PLA2G4C PREX2 PRUNE2 PSMB8 PUM3 R3HDM1 RAPH1 ROCK2 SEMA3A SEMA6D SLC1A1 SLC25A4 SLC6A9 SMO SNPH SORBS1 SRSF7 TACSTD2 TBC1D8 TENT4B TMEM140 TNFRSF14 TNFSF18 TNS1 TOB1 TOP2A TP53I11 TSC22D2 TUBB2A TXNIP UBQLN2 UCP2 VWF WSCD1 ZNF438 ZNF703

Column: mmc12.xlsx-Sheet2-Unnamed_6
Genes (143): ABCA1 ABCC5 ACP5 ACSL4 ADAMTS1 ADAMTS18 ADGRA2 AMPD3 AOX1 APLN ARC ARHGEF17 ARHGEF5 ARID2 ARL10 ARVCF ASS1 ATP2B1 ATP5MC3 AZIN1 BCL9 BEND7 BLTP3B BMF BMX C2CD2 CCDC88A CDC25B CDH11 CHD1 CNTNAP3B CPE CPEB4 CRYAB CTDSPL CTNNB1 DEPP1 DGLUCY DNAJA2 DNAJA4 DPP4 ECM1 EFNB2 EPB41L1 ESD F2RL3 FABP5 FAM124B FARSB FBLN5 FST GBP2 GIMAP1 GIMAP6 GIMAP7 GIMAP8 GPNMB GPR137B HMGA2 HOXB8 HPRT1 HSPA1L HSPA4L HSPA6 HSPD1 HSPE1 HSPH1 HTRA3 ID2 IER5L IGF2R IGFBP3 INTS2 IQSEC2 ITGA11 JAM2 KCTD12 KDM6A KLHDC8B LYN MAOA MAP4K3 MAPKAPK5 MEGF6 MGP MID1 MTF2 MTUS1 MYH10 MYL9 MYLK MYZAP MZF1 N4BP3 NCOA2 NEO1 NID1 NLK NOP58 NPR1 P4HA1 PAICS PALLD PGK1 PGPEP1 PHGDH PLA2G4A PLA2G4C PREX2 PRUNE2 PSMB8 PUM3 R3HDM1 RAPH1 ROCK2 SEMA3A SEMA6D SLC1A1 SLC25A4 SLC6A9 SMO SNPH SORBS1 SRSF7 TACSTD2 TBC1D8 TENT4B TMEM140 TNFRSF14 TNFSF18 TNS1 TOB1 TOP2A TP53I11 TSC22D2 TUBB2A TXNIP UBQLN2 UCP2 VWF WSCD1 ZNF438 ZNF703

Column: mmc13.xlsx-Sheet2-Name
Genes (163): ABCA1 ABCC3 ACACA AK4 AKAP17A AKR1C1 AKR1C2 ALDH18A1 AQP3 ARRDC4 ATP8B1 BCL2L11 BTG2 CA9 CABYR CAD CCN1 CCND2 CDK2AP2 CDKN1A CDON CEP83 CHMP1B CHRDL1 CHST2 CMBL COG1 CRELD2 CXCL8 CYB561 CYP1B1 DERL3 EEFSEC EIF2AK3 ERO1B F2RL2 FAM162A FAM43A FAS FASN FAXDC2 FBXL6 FCHO2 FDXR FICD FMN1 FMO5 FOS FOSB FOXD1 FTSJ1 FYN G0S2 GAB1 GCLC GDF15 GMPPB GNL3 GOLGA4 GOLGB1 GPM6B GPR146 H1-2 H2AC19 H2AC6 H2BC5 HERPUD1 HID1 HMGA2 HMGCS1 HS6ST1 HSP90B1 HSPA5 HTATIP2 HYOU1 ICAM1 IGFBP3 IL4R INKA2 INSYN2B KCNE4 KCNMA1 KSR1 LCNL1 LDLR MAN1A1 MDM2 MFAP4 MIA3 MLKL MSTO1 MXI1 MYBBP1A NBEAL2 NDRG1 NES NEXN NOTCH3 NPR3 NR4A1 NRG1 NUPR1 OLFML2A OSGIN1 P4HA1 PALM PALM2AKAP2 PCNA PDIA4 PDPK1 PEG10 PHLDA3 PIK3IP1 PLK2 PLOD2 PODXL PPRC1 PREB PTGDS PTPN13 PYCR3 RAB43 RASGRF2 RCC2 RDH10 RNF103 RRBP1 RRM2B RRP9 S1PR3 SDF2L1 SEC23B SEL1L3 SEMA6D SERPINE2 SERPING1 SESN1 SESN3 SLC17A9 SLC40A1 SLC7A6 SLFN11 SLITRK6 SNAI2 SNX18 SPATA18 SRXN1 STK17A STOM TBC1D3 TENT5A TNC TNFAIP3 TNFRSF10D TP53INP1 TRIM22 TRIM27 TSKU YPEL3 YPEL5 ZBED3 ZMAT3 ZNF746
